Paper: PMC6391778
Gene lists read by software from the paper's tables and supplementary files (Rummagene). Names were converted to human gene symbols, whatever the organism studied; row order is not kept.

Column: 12862_2019_Article_1371.nxml--Node_name
Caption: applied Cytoscape software. Central proteins in this protein-protein interaction network are shown in Table **11**  Central components of protein-protein interaction network of proteins evolved with accelerated RSA change rate in Primata clade, based on Cytoscape [56] analysisDECR1OXCT1TXNRD2MRPS22MRPL21MRPS35MRPS11GPX4DHTKD1ABHD11ALDH7A1ALDH5A1
Genes (12): DHTKD1, OXCT1, DECR1, MRPS11, GPX4, MRPL21, ALDH5A1, ABHD11, MRPS35, ALDH7A1, TXNRD2, MRPS22
